Paper: PMC12350847
Gene lists read by software from the paper's tables and supplementary files (Rummagene). Names were converted to human gene symbols, whatever the organism studied; row order is not kept.

Column: 41467_2025_62741_MOESM3_ESM.xlsx-Proteins-Gene
Genes (73): ACVRL1, AKAP13, ATF6B, BEND5, C11orf24, CCT3, CCT4, CCT8, CDH2, CDK1, CEMP1, CNOT7, CTRB1, DCP2, DHX37, EEF1A1, EEF1A2, FAM184B, FBXL13, FBXO10, FEM1C, FLNA, GALNT4, HADHA, HS3ST3A1, HSP90AA1, HSPA1B, HSPA1L, HSPA2, HSPA5, HSPA6, HSPA8, HSPA9, HSPD1, HTT, IDH2, KPNB1, MDN1, MRPS35, MS4A18, OR4D11, PABPC1, PC, PCDHA12, PEX2, PM20D2, POTEF, PRDM5, PRDX1, RNF123, RPL23, SIL1, SLC16A8, SLC34A1, SLC6A20, SMC4, SRRM2, SYPL1, TCF20, TIMM13, TPCN2, TUBA3D, TUBB, TUBB2A, TUBB4A, TYSND1, VASN, WBP2NL, YWHAB, YWHAE, ZFP36, ZFP36L1, ZFP36L2

Column: 41467_2025_62741_MOESM3_ESM.xlsx-Peptides_ALL-Gene
Genes (65): ACVRL1, AKAP13, ATF6B, BEND5, C11orf24, CCT3, CCT4, CCT8, CDH2, CDK1, CEMP1, CNOT7, CTRB1, DCP2, DHX37, EEF1A1, FAM184B, FBXL13, FBXO10, FEM1C, FLNA, GALNT4, HADHA, HS3ST3A1, HSP90AA1, HSPA1B, HSPA1L, HSPA2, HSPA5, HSPA6, HSPA8, HSPA9, HSPD1, HTT, KPNB1, MDN1, MRPS35, MS4A18, OR4D11, PABPC1, PC, PCDHA12, PEX2, PM20D2, POTEF, RNF123, SIL1, SLC16A8, SLC34A1, SLC6A20, SMC4, SRRM2, SYPL1, TCF20, TIMM13, TPCN2, TUBB, TYSND1, VASN, WBP2NL, YWHAB, YWHAE, ZFP36, ZFP36L1, ZFP36L2
